Paper: PMC4179605
Gene lists read by software from the paper's tables and supplementary files (Rummagene). Names were converted to human gene symbols, whatever the organism studied; row order is not kept.

Column: cin-suppl.2-2014-005.nxml--GENE
Caption: that are tens of thousands of base pairs away from the closest gene (see **Table 2**)  Examples of variants with laboratory follow-upMYCEIF3HZNF365TERTNKX3.1UnknownCEBPEOPNKITLGPTCSC3 (lincRNA)SOX9LIN28BlincRNA-NR_024015MSMB
Genes (10): EIF3H ZNF365 MSMB SOX9 MYC CEBPE SPP1 KITLG TERT NKX3-1
